Paper: PMC8560912 (part 1 of 5)
Source: Rummagene, which extracts columns of genes from supplementary tables. Genes are given as human symbols even where the study used another organism, and not in the table's order.

Column: 41467_2021_26502_MOESM7_ESM.xlsx-A-MAPK_mutation-Unnamed_2
Caption: frequent (95%mutated/CNA) and distributed among all subtypes, while activating PIK3CA and ERBB2 mutations were enriched5,6,2**4**  Supplementary Data 4
Genes (5): MAP2K1, HRAS, BRAF, MAPK13, KRAS

Column: 41467_2021_26502_MOESM7_ESM.xlsx-B-BL1_Amp-GeneSymbol
Caption: frequent (95%mutated/CNA) and distributed among all subtypes, while activating PIK3CA and ERBB2 mutations were enriched5,6,2**4**  Supplementary Data 4
Genes (1630): CYP4A22, BTC, RCAN2, PEX6, AANAT, MIA3, HSP90AB1, TMED3, ART3, IFNA8, PPEF2, GUCA1A, RCHY1, DYRK4, TEN1, RBMXL1, GOLPH3L, LLGL2, BEND3, LHX8, LRRIQ4, PIM1, QRSL1, BCL2A1, PSIP1, BNC2, RPL7L1, PGBD5, LRRIQ3, PRPF38A, CD300LB, SSX2IP, PNPLA1, EFCAB3, MED8, OTOP2, FERRY3, CD300C, FBF1, MARK1, UGT2B17, PLIN1, CDC42BPA, HFM1, HORMAD1, CNIH4, HCRTR2, COA6, SLC25A19, GUCA2B, SCNN1A, RBM17, TNFSF10, CDCA3, CNTLN, HLX, FBLN1, PCSK6, FKBP5, SNIP1, TUBAL3, GCM1, RRP36, EGLN1, CD4, COL24A1, RAB3GAP2, MCUR1, ERMP1, SLC9D1, CCDC171, LRRC23, ANGPTL3, DHCR24, CLPSL1, CALML3, ISG20, IGF1R, WIPI1, ZNF691, LDLRAD1, PDCD1LG2, PLD1, TICRR, CXCL6, NDUFA6, MRPL55, PIGK, ST6GALNAC5, TMEM235, MYO15B, TFEB, KIAA1328, KLHL14, TMEM212, LRRC1, SRP68, LAG3, FANCI, ADAMTSL1, SSTR2, APOBEC2, MRPL37, TMPRSS11E, PTCHD4, TTC14, SAYSD1, CDCA8, BNIPL, DMRT3, ZNF639, CD9, ZSCAN30, PODN, RNF187, PGC, BIK, ENAH, EPGN, KTI12, CEP112, SCP2, CANT1, ZNF684, IFNA16, RLBP1, CHIC2, SKIC8, TARBP1, PRKAR1A, RRAGC, DNASE2B, RPTOR, MIER1, TM2D3, CYP4B1, SDCCAG8, NCEH1, CYP2D6, OXCT2, NTRK3, EDN1, MGAT5B, IFT25, TMEM14B, ATP4B, TMEM59, FAAH, FOXJ2, TGFB2, COG2, CDKN2C, IL23R, RBFOX3, TMC3, COX20, ERLN, TMPRSS11D, MCOLN3, EIF5A2, AKR1A1, EPHA10, GPX7, NFYC, AP3S2, CCND3, CTSS, USP49, KDR, GOLGA6L4, NUP50, LRRC31, ARSG, A4GALT, CXCL10, C1orf52, TMPRSS11B, APOH, CD300E, TRMU, RBM34, TTYH2, BNIP5, STRADA, MYCBP, NCR2, CLPSL2, SI, ARID4B, TRABD2B, AIDA, SLC35D4, THAP6, C1orf50, KCNQ4, EPRS1, BPTF, DMRT2, DEFB110, ARMC7, GREM2, IL12RB2, COL9A1, CXCL3, SRSF2, TACSTD2, C1orf198, HS2ST1, COPS7A, KCNK5, KIF19, SPATA17, GJC2, SLC5A9, OTUD7B, TTC39A, CCDC24, PLA2G7, AK4, ENPP7, TTLL1, EPHX4, SPINK2, ABCC10, BCL10, DSC3, RSPO1, FUBP1, NET1, SRSF3, ABCB10, ABHD17C, PHC3, RYR2, BPNT1, VCF1, HIVEP1, SLC6A9, CDK3, MCM3, MESP1, GHSR, ZNF670, ELAVL4, MFGE8, NAAA, CSH1, OSBPL9, LRRC42, KLHL25, LRRC53, KCNQ5, CDKL2, IL17F, CHRNA5, FAM174B, KMO, TSEN54, IFNA21, MTF1, TREML1, RASSF6, UBR2, TP53BP2, GLIS1, OBSCN, C17orf58, GRIN2C, PTK7, CDKN1A, DYNLT4, PLIN2, DNAJC6, GAS6, BCHE, MDFI, NOTCH3, ZNF669, KCNH6, ZC3H12A, CDC37L1, GSTA3, LRRC8C, NUTM2B, ABCA8, KCNJ2, AXIN2, KCNJ16, TAFA5, ITPKB, ZFP69, TMOD4, SUSD4, MRPL1, RAB44, ANKRD66, TBC1D16, TAPBPL, ANKRD13C, NHLRC1, MTHFS, ZP4, ZNF678, PFKFB3, FOXJ3, MRPL47, KCTD1, AFMID, LEPR, SPATA1, IL40, DEFB113, RAB37, JAK1, FURIN, DPPA3, MOCOS, CTPS1, KCTD2, GCM2, CA14, DYNLT5, FOXD3, IRF2BP2, GNA13, ZNF687, DRC8, PTCRA, DYDC1, NMB, CRACD, C1orf146, RNF138, GSX2, F10, CD163L1, ADSS2, KLHL31, CNOT6L, SLC26A8, LURAP1L, CLCA1, NECAP1, ELOVL1, MSH4, RLN2, RIIAD1, CHST9, SLC4A4, RRP15, RNF182, KCNK16, CDK1, DNAI2, LPCAT3, TBC1D7, CILK1, INSL5, GFRAL, KIT, AKAP3, TTC23, PTMS, LRRC34, PIK3R3, SCFD2, CABS1, ABCD3, RIMKLA, ZBTB18, SLC1A7, TRIM47, TOE1, FAM89A, GSTA1, C1R, KDM4A, FH, PDCL2, ANXA9, PPBP, CXCL1, CLIC5, PSMD4, ACTN2, CYP4A11, USP33, CITED4, LYST, ALB, MYNN, TMEM170B, ACE, TFDP1, SLC29A1, GNMT, LEPROT, TIE1, ADAMTS17, IFNA10, SLC1A1, GSTA2, GGA3, MEF2A, MPDZ, OGFRL1, UGT2A3, GRB2, NFYA, UGT2B15, AK5, TRIM65, SOX4, PLGRKT, SERBP1, MLANA, UNK, MESP2, RAVER2, SMYD3, PDGFRA, OAZ3, PARP11, OTOP3, SLC14A2, SPHK1, HAUS6, MAN2A2, UNC45A, IFNA17, GRK1, PPP2R5D, PCSK9, GLMN, SMC1B, NOL11, NDUFB5, SLC16A6, FAM151A, MEX3B, SEMA6C, DTNA, ZNF592, MOB3C, BMP8A, SETDB1, FGF6, SEMA4B, NR2F2, AGBL4, CYP4X1, TARS2, ZNF397, NANOGNB, PGS1, EDARADD, CCDC167, AKR1C2, MPL, MED20, PPARA, BRDT, TMED5, C1orf210, INSL4, MAGOH, PPAT, MLIP, FOXO6, CLDN19, ROR1, PRKAA2, GCLM, CHRNB4, CELF4, DR1, DEK, RECQL5, SNAPC3, NLGN1, TMPRSS11F, PLEKHO1, ATPAF1, CD163, SLC35B2, ARHGAP29, SPRTN, TMPRSS11A, DENND4C, SYT4, GABPB2, OR2B11, GDPGP1, ITGB3BP, PSMC5, PDCD10, B4GALT6, CDC42SE1, IFNB1, ZMYND12, ABCA10, SMARCA2, RHNO1, PRCD, TCEANC2, GCSAML, SGSH, ERMAP, RPL22L1, ACTL6A, CXCL11, SEC63, TLK2, EPHX3, SLC2A1, DIPK1A, BMP8B, TBCC, MEP1A, YTHDC1, UTP3, TK1, CEP135, CRISP2, CPNE5, ZNF124, ACBD3, LINGO1, VAMP1, EXOC8, ABCA4, YIPF3, UBA6, CUL4A, PI16, INTS2, SSBP3, CACHD1, SRP72, PKDREJ, CLSTN3, DNAH8, C1orf115, EXO1, FBXO9, OMA1, GCLC, DNALI1, MEP1B, COX18, SYCP2L, L1TD1, SLCO3A1, MACF1, C6orf89, BNC1, SF3B4, PTCH2, MYSM1, NUTM2E, RPS17, TOMM6, SV2A, EVI5, MDGA1, PACSIN2, TPD52L3, TPMT, ERN1, GBP6, RAD54L, ZMIZ1, KIAA0930, TEAD4, NDUFS5, PPIF, UBE2U, MECOM, IFI44, OR13G1, GBP1, NVL, VPS45, SMARCD2, ZFAND6, DIO1, NEXN, HELZ, ST8SIA2, NTF3, HPDL, CACNA1C, IPO13, TMEM151B, DNAJC19, TPI1, HPCAL4, PF4, NUP133, STARD5, SNAP47, SZT2, SLC7A14, ARFGAP3, H3-4, RAD51AP1, TMC6, TAF4B, DSG1, POU3F1, HEYL, GFI1, PTPRF, MRPS11, GRTP1, USP1, ETV6, CABYR, NAGA, SOCS3, OR6F1, DDAH1, F7, RSPH9, RAB4A, WNK1, PEX39, TREM2, CCNG2, ECT2, RNF8, LPAR3, KLHDC3, PGM1, GALNT2, TXK, ORC1, CERK, EDN2, PLD5, C1orf87, KCNA6, WLS, ACTA1, WDR64, PRSS38, ASB17, BTBD9, RRP7A, OSBPL1A, CLPS, ELOVL2, GJA9, TMEM61, H2BC26, SERHL2, TNFRSF1A, GMPR, PAICS, ATG5, TTC38, RBBP8, MEAF6, WBP2, NFIA, ENAM, NFAM1, FOCAD, C1orf35, OR2G2, AKR1E2, TOMM20, MAST2, ZACN, TIMP2, ITGB4, DSC1, GBP5, NANOGP8, MAPK14, POLG, LEFTY1, WDR49, GNB3, TGFBR3, TNNI3K, OPN3, MMACHC, RUNX2, EHF, C1QTNF1, PKHD1, ERC1, TMC8, PHF21B, GBP2, CAPN8, SCNM1, TACO1, ATN1, AKIRIN1, ACTRT3, TMEM165, IL15RA, NID1, CDPF1, ZNF774, ZSCAN2, PAQR8, INO80C, CD300A, BYSL, GIPC2, RNF125, PRC1, SRD5A3, LRRK1, NEGR1, CDC7, HOOK1, ENSA, C1orf122, EREG, DSG3, CCNE1, GNG4, TFAP2B, DEPDC1, CRYZ, SRSF11, SCN4A, VPS72, CMPK1, NUP85, DISC1, H3-3B, GTSE1, PPIH, UGT2B11, CDR2L, DESI2, PTGFR, SLC38A12, KCNK1, ISL2, GALNT1, ANO2, KDM1B, GPR137B, CYGB, PNPLA5, OR1C1, CYTH1, RNF213, ZNF496, ARRDC4, ARNT2, REST, BRIP1, DMBX1, MRPS10, SLC2A14, ZBBX, IFI44L, ABCA5, PXT1, PRL, CRISP3, GGPS1, TRAPPC8, GALK1, MRPS21, IL33, KCNA1, AMTN, TMEM63B, TM2D1, SYNGR2, GUK1, CAP2, AKAP13, MTNAP1, KLHL27, MORF4L1, FAF1, CHD4, CZIB, EPG5, SLC14A1, ENPP5, DNAH17, ZMAT3, IFNW1, TYW3, C3AR1, USP36, INSL6, ZNHIT6, FHOD3, DCK, SNRPC, RLN1, CTH, EVPL, SLC25A27, NDUFA9, NASP, IFNA2, MFN1, ADAMTSL4, HYKK, NOL4, SLC28A1, BCL2L14, MCOLN2, RPL38, IQGAP1, TNIK, CLCA4, SPSB2, GLO1, PPARD, ARF1, RBP5, RANBP6, DEF6, RPAP2, PIANP, PDZK1IP1, RCL1, MIF4GD, CFAP144, CERS3, DISP1, SOBP, ST3GAL3, PLAC9, OARD1, SGIP1, TBC1D22B, DEFB112, PARS2, CCN1, EPHA5, SPATA16, MLLT11, MTF2, WNT7B, MRPL51, ARL9, KIF7, HNRNPU, TEX38, LRRC8B, KIF2C, FGF23, TIPE2, LRP8, PLK3, PSTPIP1, FHL3, PHACTR1, LBR, SLC22A7, MRPS7, CASKIN2, POLR1C, C1S, GNG12, TAL1, CLCA2, SLC30A10, SMIM13, NPTX1, RHOU, DNAH14, CUL7, ANXA11, CENPC, POLDIP3, VWF, TXNDC12, JARID2, POLH, THEM4, TSNAX, RCCD1, NDC1, TBCE, LAMP1, NAT9, STMND1, MBOAT1, IARS2, SAMM50, PRR5, SH3GLB1, SHROOM3, PRICKLE4, USP24, SV2B, C6orf141, TSPAN3, IDH2, ZCCHC24, ARNT, SLC44A5, MUC7, CD300LF, TAF5L, GH2, OR4F6, CLOCK, MILR1, LRRC7, IFNA4, AMZ2, BCAR3, PPIE, QRICH2, DNTTIP2, C1orf141, ENPP4, ACRBP, MUTYH, CTSK, MOB1B, LRRC8D, ADTRP, TSPAN14, RPRD1A, CIB1, SERPINI2, TREM1, MFSD11, PEX11A, ARMC12, CD27, PSMA8, MTMR11, NSUN4, FTSJ3, AMBN, GPATCH2, TMEM14A, TTC22, UCN3, PIP5K1A, ACOT11, HMGCLL1, MYC, AASDH, HYI, TMEM63A, SLC35F3, ENGASE, FAM177B, RNF220, IL17A, SLFNL1, CD300LD, TSPAN9, AKR1C1, KIF26B, CBX4, AREG, UBALD2, TAF1A, NFKBIE, C18orf21, CCDC18, FRS3, ARV1, KNCN, KLF17, GPR160, BROX, DNAJA4, SMAP1, NAALADL2, UNC5CL, DCP1B, GADD45A, RANBP9, EFCAB7, FADS6, FOXP4, MAP2K6, UGT2B10, TESK2, UQCRH, E2F3, TARS3, CDCP2, TTLL7, CAP1, TANC2, SLC35D1, KLC4, XPO5, TTR, SCUBE1, MIXL1, LPAR5, TTC39B, CLDN11, C8A, GBP4, CELSR1, APH1A, MOCS1, AIRIM, CCDC39, NANOG, FGGY, GNRHR, CABLES1, EFHC1, ASXL3, TREML4, RASGRF1, VPS33B, SETBP1, ZFAND3, ID4, SLC24A2, CTBS, SRP9, ANKRD17, NOP2, DLK2, PARVB, TSPO, BEND5, DMRTA2, MTRES1, CIB2, SFTPA1, TDRKH, MYB, GH1, SACK1B, DSG4, MAD2L1BP, DNPH1, B3GAT2, SKIL, CCND2, ACAN, ZNF396, GDF3, PDE4B, BARHL2, PIK3CA, TTLL12, ARHGAP8, ADPRHL1, HHIPL2, MCL1, NTPCR, GAPDH, ACSM4, LYSMD1, INPP5B, GPRC5C, TNRC6C, AKR1C4, FRAS1, HECTD3, SNRPA1, LRRC28, TMEM254, SH3GL3, MROH7, TJAP1, RPS6, PRPSAP1, GLYATL3, UROD, C1orf56, OPN5, CCSAP, TRIT1, NLRP3, DNAI4, ZMPSTE24, MAP3K3, CER1, MYLIP, SIGLEC15, GPR162, RPF1, RHBDF2, AKR1C3, CACNA2D4, TSPO2, HIVEP3, EFCAB6, TFAP2D, SEC62, VEGFA, MRPS18A, NOL7, COG1, C6orf132, TBC1D2B, CXCL5, RRAGA, GPR142, TYRP1, MRPL9, PABPC4, JAK2, PARVG, VLDLR, CCDC30, CD2AP, DDX42, EBNA1BP2, RHAG, IFNA7, LRRC40, BLM, DSC2, DEFB114, GNG5, PEX5, CXCL13, HDDC3, TMEM69, FDXR, ANKRD16, KCTD20, TASOR2, BTBD19, EFCAB14, TINAG, FAM8A1, NOA1, LURAP1, SFTPD, ARTN, RHCG, PARM1, METTL23, PGK2, YRDC, SLC2A3, TREML2, C1RL, LYSMD4, KDM4C, SYDE2, TECRL, SIPA1L2, CC2D1B, JUN, ZNF318, LMO4, CELF3, MTR, WDR26, UPK3A, SLC25A52, CSHL1, HBS1L, OR2G3, TTBK1, ZNF384, MLF2, EIF2B3, DSG2, TTC4, CXCL9, ACADM, MLLT3, MCTP2, RIMS1, PLEKHG6, ACOX1, ZYG11A, CBX2, MPPED1, GUCA2A, METTL2A, CPSF4L, RGMA, RPRD2, HAPLN3, ZDHHC21, AARS2, GSTA4, SMAP2, CXCL2, CALML5, DIRAS3, SYNM, CYP2J2, RNF11, TAF11, CACNG4, DNAI3, WNT3A, TSPAN1, SMDT1, IBA57, ANKRD29, RASL11B, TBL1XR1, GLDC, SOWAHB, KCNMB2, CHD2, TEAD3, ZRANB2, C1orf185, TACC1, GOLIM4, CDKAL1, MEA1, SPATA6, POMGNT1, USO1, ALDH8A1, SCAPER, CHRM3, CAPN9, TMEM53, ACSBG1, ATXN1, RGS7, ZFP69B, KIF6, TRAM2, MKNK1, EMG1, MRC2, IL2RA, C12orf57, UHRF2, GNL2, AK3, ATP6V0B, KCNV2, LGALS3BP, DMRTB1, FXR1, SLC39A6, IMPACT, ZYG11B, CCNI, C8B, USH1G, PSMA4, ST6GALNAC3, AFP, TRERF1, IL16, PI4KB, FAM20A, FAM135A, POLG2, MAPRE2, RABGGTB, MMUT, PRPH2, SDK2, RIMS3, CCDC47, SPATA6L, PNPLA3, PRKACB, SLC16A5, CD83, SUMO2, ALDH1A3, TAF8, PDE8A, LAMA3, PYCR2, FAH, ZNF521, B4GALT2, LHFPL5, EPS15, CGN, CYP4Z1, BLTP3A, LGALS8, SMR3A, SDE2, RASA3, FOXJ1, RIT2, CPEB1, TULP3, DPH2, RNF157, EXOC7, ECHDC2, BEST4, SDAD1, CRABP1, CEP95, PROZ, TMEM125, KLHL9, DUSP10, MAT1A, KANK4, POLR2B, SMIM5, BSND, SEC11A, ACER2, SH2D7, UNC13D, MRPL46, TRIM17, FOXD2, AQP4, OR4F15, ADAMTS3, FPGT, LRRC73, TLR5, NT5C1A, WDR73, JMJD4, ELP2, LINGO4, CLEC4C, MYCL, MAP10, RUFY3, ELOVL5, SLC39A11, GRSF1, CDC42EP4, CDC20, DOCK7, CERS2, CRISP1, ETV7, PCID2, ZNF76, IDH3A, CHML, GRAMD4, DDX5, IGFBP7, TRIM67, DAB1, ZSWIM5, CENPQ, LRRC41, GC, SS18, ICAM2, ALG6, MFSD2A, PRPF3, SCARB2, PRMT8, TMCO2, SFTPA2, NHERF1, FAM90A1, RTN4IP1, GSTA5, SAMD13, SCMH1, ZNF326, ZNF705A, LEFTY2, FES, DAAM2, CLEC4A, ENO2, KCNA5, CD79B, RAD52, CNPY3, NPC1, RPS8, CHRNA3, POP4, TEX2, OR14K1, SMR3B, ADAMTS7, FMN2, THEM5, TCF20, RAB3B, RORC, TDRD6, ENDOV, SIRT5, RGS9, MRPL38, DRC5, IFFO1, CYB561, KCNMB3, ECM1, MCAT, GTF2B, ANP32E, URI1, PSMD12, WNT9A, NUP54, LTBR, LNX1, PGPEP1L, PEAK1, UBE2O, MANEAL, UGT2B7, PLEKHF1, IFNA13, HRH4, H2AC25, LYPLAL1, TTC39C, OR14A2, TBC1D22A, CYB5R5, FAM47E, PPCS, USP5, DYDC2, ADAMTSL3, RLF, DMAP1, NCAPD2, GALR2, PPIL1, SUPT3H, FANCE, TUFT1, MINAR1, KCNK17, NFIB, CDH2, ERI3, CACNG1, C2CD4D, LIMD2, GUCA1B, BRPF3, NMU, KIF13A, FNBP1L, YIPF1, PRKCI, FSAF1, BIRC5, SH3GL2, SF3A3, ALPK3, EPHX1, CNIH3, NGRN, GLIS3, POGZ, CCDC178, RIBC2, SMURF2, ATXN10, PDSS2, GTPBP2, ANKS1A, IFNA14, RNF144B, ING4, GDI2, RCN2, AGT, SOX2, TTC13, IFNA6, SIRAL2, GNB4, MAP1LC3C, MTHFD2L, STK38, BTBD8, ANPEP, RBM24, ANK3, ZNF644, SAMD7, APOBEC1, BRD10, SNX27, CDC5L, TMEM255B, TPGS2, RPL10A, AFM, PRKCA, PTPN6, SH2D4B, CAPN2, GFOD1, LRRC37A3, FGD2, CTSH, STIL, DEGS1, USP13, FOXE3, LRFN2, DET1, IREB2, CCDC158, STAP1, RFX3, AGBL1, HMG20A, EXO5, ZNF24, AKT3, PKN2, ABCA9, PIK3C3, LIN9, PITPNC1, CRIP3, GLP1R, SLITRK3, FOXM1, COL9A2, GBP3, FIP1L1, MAPK13, DCUN1D2, CCDC17, SPMAP2L, URB2, NT5C, OR2C3, HOPX, GALNT8, PSEN2, TULP1, HID1, TRIM11, SULT4A1, PTGER3, CYP39A1, ZFYVE9, ABCA6, CHSY1, FBXO28, RIOK3, MTCH1, CRTC3, RPL5, C19orf12, CBX8, BTF3L4, C1orf54, NUP153, CD274, PRDX1, RHBDL2, BTBD17, ATG4C, SLC2A2, TNFRSF21, H3-3A, KPNA2, DNAJB4, PPT1, ZNF710, PEX5L, SPMIP3, GNPAT, CACNG5, WDR93, PARP1, SRPK1, TMEM217, BRD4, ABHD2, AEN, ASB13, DMRT1, CYB5R3, SCUBE3, EXOC1, MAK, HEATR1, NEDD9, G3BP2, FNDC3B, TCP11, DCAF7, SCML4, SLC26A11, YBX1, SRF, IFNA5, B3GALNT2, NPFFR2, CSH2, CCDC40, ODF2L, FREM1, GBP7, CAPN11, DTNBP1, CUL9, GPBP1L1, EIF5AL1, MRPL14, SERPINI1, SPATS1, SAP30BP, RPE65, PF4V1, CPT2, SEC14L1, PTPRD, PHB2, ANKRD34C, MED13

Column: 41467_2021_26502_MOESM7_ESM.xlsx-D-BL2_Amp-GeneSymbol
Caption: frequent (95%mutated/CNA) and distributed among all subtypes, while activating PIK3CA and ERBB2 mutations were enriched5,6,2**4**  Supplementary Data 4
Genes (2149): HOXC12, CILK1, TBL1XR1, TCHH, NANP, KIFC2, PSMB4, IDI1, CGN, HDAC7, C8orf82, TAB2, MECOM, TDRD6, TM4SF20, PLBD2, CREBL2, GAS2L3, STX16, XPOT, ATPSCKMT, MIP, KRT82, KLF7, ZNF639, FKBP11, GPRC5A, GATA3, DNM1L, ST8SIA1, PCID2, MRPS17, UCMA, PCK1, SNX27, ERICH2, GSTA1, TNFSF10, DOCK10, MED30, TAS2R8, COX14, PGC, FGF14, SHARPIN, COL21A1, HSPB8, OR10A7, PTCHD4, RUFY4, YARS2, DEFB115, SMAGP, DERL1, KMT2D, CCDC92, PIP4K2C, SLAIN1, MROH5, EPS8, AARS2, DAO, YBX3, HIP1R, SMCO3, SP5, NXPH4, NTS, CLEC12B, ZNF517, PPFIBP1, LTA4H, TTC39B, SLC30A8, ZBP1, GLB1L, FKBP4, CACNA1C, SBNO1, EP400, SLC16A14, CHN1, DHX37, SACK1B, CMKLR2, NELFCD, NDFIP2, ELOVL5, SACK1A, MACROD2, STAC3, HOXD13, GPD1, RPL8, TMEM132D, RBM26, MAPKAPK5, AKAP19, FXR1, TFCP2, DHH, RAPGEF4, MDM2, ADIPOR2, UNC119B, MFN1, RASA3, ICA1L, CNTN1, RIMKLB, GHSR, ITGA7, KRT4, PCMT1, LYNX1, KLRG1, NIF3L1, TAS2R1, TRAM2, VSX1, BAZ2A, HRH3, MED20, CFLAR, NDUFS6, E2F7, NBPF8, DNAJB2, KLRC2, SPRYD3, GLIPR1, NEUROD4, ITGBL1, IL17A, KRT5, OR6C70, ZNF26, GOLIM4, RNF139, HRK, KDM2B, NDUFAF5, BNIP3, CDCA7, KANSL1L, ANP32D, IGFBP6, ZNF337, SMARCC2, PLEKHM3, DHTKD1, CDK2AP1, GINM1, TAS2R46, BANF2, MYCBP2, RASSF3, PAH, SPEG, TULP3, THAP2, CUL7, SALL4, NCKAP5L, SPSB2, ACSM4, CCNE1, DCT, SAXO6, ADAMTS16, CST9, COQ10A, CHAMP1, CFAP210, GDF11, BEND6, GABPB2, ACADS, SLC2A14, ZNF451, SSTR4, HOXD10, ARC, GLDC, FAM107B, SLC40A1, CRISP1, CD163L1, PGAM5, NDUFB3, COXFA4L2, HNRNPA1, ERGIC2, SKIL, GNB4, NDUFA12, NUP43, F7, CLEC1A, GUCY2C, DEFB114, CALML3, PSPH, EEF1B2, PLA2G1B, STX2, SUOX, WNT10B, GTSF1, DDC, POLR3B, CEP290, ETV6, TAPBPL, MLXIP, TYW2, PKP2, ENPP4, DENND5B, KLHDC3, RIMBP2, SLC11A1, KCNE4, TROAP, NAP1L1, CAMKK2, UCN3, RERG, ZNF84, NUDT4, TSPAN31, FAM117B, KCNMB4, HOXC11, GAPDH, PRKAB1, SCG2, C1RL, STK32C, SRRM4, CTDSP2, SLC45A4, ORMDL1, PFKFB3, ESF1, ATAD2, C1R, ATP4B, CMAS, PPP1R3D, KRT2, DDX23, GLRX3, COL2A1, FRS3, DNAJC22, SEPHS1, EIF2B1, CCDC150, LHPP, APPL2, GRTP1, SPATA3, BCCIP, DIAPH3, TOP1MT, ARHGDIB, SNRNP35, VPS45, POC1B, FICD, GUCA1A, EFNB2, MYBPC1, AGAP2, RERGL, MEIG1, APAF1, RBM45, LYPD2, RNF113B, TSPAN19, TUFT1, TBCC, OR10P1, USP44, TMEM65, RAET1L, COL4A2, C1orf54, TMOD4, LRRC14, SP110, ADRB3, DYNLL1, ZFP64, PWWP2B, UBE2V1, FAM216A, AICDA, GIT2, PFDN4, WNK1, P2RX7, AGFG1, ATXN2, BTBD3, APCDD1L, ENTPD6, AKR1C4, ITGA6, RBM17, DIABLO, STK24, ARF3, GTPBP4, NDUFA9, SUPT3H, OR6C65, MYC, PPM1H, LRRC31, MPP4, PRR20E, FBXL3, H2AJ, CCDC59, RAPH1, PRR20B, RFX4, PRPF40B, TAS2R19, DERA, IL17F, SNRPB2, ARHGAP39, IRX2, ARID2, ISCU, TCERG1L, HECW2, NDUFB5, C1orf56, TEX30, DNPEP, MYO16, SYT10, USP49, B4GALT5, FAR2, TUBA1C, TAF3, SFMBT2, CD28, P2RX4, MC3R, LAMP1, SCP2D1, ZNF140, SLITRK1, THEM5, TSHZ2, RARG, GLYATL3, ZNF384, KRT6B, THEM4, KRT18, MYO1B, NANOG, FNDC3B, UNC80, ZNF804A, BEST3, ATIC, INSM1, DIP2C, ANAPC7, RHNO1, MMP21, CD4, PPIL4, KLRK1, KATNA1, ADAM12, KNTC1, FAM124B, IPO5, VSIG10, COL4A3, PTPRN, SLC6A19, TCP11L2, PDE11A, MCM3, C10orf90, FOXJ2, RPH3A, SLC15A4, ZNF16, PROZ, CAPS2, ANP32E, CASS4, GSTA3, DZANK1, USP15, TMEM233, LANCL1, HCRTR2, EMG1, KRT73, PLEKHO1, CHST15, SLX4IP, CRYGC, CRADD, NTAQ1, USP30, GALNT4, A2ML1, TMTC2, MUCL1, DHX32, P2RX2, ZFC3H1, EVX2, NFE2L2, MIMS2, PTP4A3, CTBP2, TYW5, KIAA1586, TBK1, RNF41, ANKRD13A, LATS1, ACADL, PRPF3, IGFBP2, KRT77, FSIP2, GRINA, UNG, SLC10A2, PRIM1, MFF, FASTKD3, DUSP6, HOXC4, GSDMC, ZC3H10, LRRC1, KCNA6, COQ10B, HCAR3, RBBP9, CHPT1, DIP2B, SEC22B, ASIC4, EIF3H, ANKRD60, VIL1, CHRNA1, TMBIM6, ZNF133, SP1, RASSF8, TMEM120B, KCNA1, MYL6, RACGAP1, RAB11FIP1, ZFAND2B, LANCL2, IFNG, PRMT8, PSMD1, ASB8, TMEM255B, NCEH1, IL31, NUAK1, CLEC1B, LUM, BAG2, DIS3, SLC11A2, RAET1G, HOXC9, SLITRK6, RAD9B, ANO4, BOP1, SPACA7, SP3, METTL5, ADCK5, AQP2, BOLL, TMBIM4, DGAT1, ZDBF2, PTK2, MSRB3, ECT2, PXN, KLRC1, OR6C76, AARD, ARGLU1, CACNB3, THEM6, PRICKLE4, PTK7, NALCN, TRIP12, TMEM198, NSMCE2, DHRS9, RFTN2, CXCR2, VOPP1, FAM53B, UHRF2, SCNM1, MAD2L1BP, TRIO, DCAF17, GPC6, LRRC34, SF3B4, SLCO1C1, YIPF3, C12orf75, SP7, SLC23A3, KRT79, PCDH9, TPH2, S100A10, CPSF6, WNT1, ANKLE2, METTL21A, SSH1, NUCLEOLIN, TFAP2D, RAB5B, KITLG, C1QL4, TUBAL3, CREB1, CAPN11, AACS, SLC16A7, OR6C74, SLC7A14, ITGA4, SRD5A1, NKD2, MAP2, YEATS4, UBR3, NABP2, ACVRL1, MYL1, RIC8B, NCR2, ERP27, ZDHHC17, ANKRD44, NRIP2, PPP1R12A, PITRM1, DST, SPATA2, KLRD1, GNAS, CLEC2B, KIF21A, TAC3, GRIP1, SUV39H2, PIP5K1A, ELK3, SPRYD4, RPLP0, SCYL2, NAV3, KLRC4, PI4KB, FARSB, PEDS1, GTF2H3, PAWR, IYD, STAT6, ARPC2, LRTM3, EIF5A2, LYZ, FREM1, CDC42SE1, LRRC10, STK39, KLHL1, PSMD4, CSRNP2, BAG4, CTCFL, TAS2R10, RILPL1, HOXC10, MEP1A, GPAA1, DACH1, RECQL4, TMEM119, KRT6A, H2AC21, SEC23B, MYNN, ASH2L, CCDC63, JAKMIP3, CBLN4, MPHOSPH9, PRKCI, EGFR, AOX1, CCDC91, ENO2, IFT81, CHFR, PROSER2, CHST11, MDH1B, ABCB6, COL5A2, RPS26, CARF, KLC4, HELB, MTMR11, MGMT, OLA1, NANOGP8, NCOR2, GLTP, ATP2B1, HMGCLL1, BTG1, ABHD12, LARP4B, LRRC43, SMARCAL1, MGME1, MCM10, CDH26, POU5F1B, FBXO9, FAM171B, HIGD1C, NTF3, RECQL, IDI2, ZHX2, SLC25A12, OTOR, NCAPD2, LALBA, ABCB9, SIRT4, CRYGB, PIWIL1, CARS2, TAS2R43, RNF25, VPS72, JAK2, GINS1, MROH6, TAMALIN, PRR20A, EXOSC4, FOXM1, INO80D, KCNQ3, MLEC, NPS, HCAR2, NBEAL1, OSBPL6, ZC3H12D, SLA, UTP20, SOCS2, ERCC5, STAT4, DDHD2, ADCY2, FZD10, SCN8A, KCNMB3, FAIM2, GPN3, RLN2, WSCD2, OLAH, PRB1, HIBCH, CUL3, SDS, CNPY2, ERBB4, PRKAG3, IPO8, TRHDE, DRC2, POP4, HS6ST3, PCSK2, ZFTRAF1, KLF6, ARPC3, TARS2, DDX47, ACAD10, PTPN6, MRPL47, COL3A1, PTPRB, CDK2, CLPTM1L, IL23A, OPLAH, CLEC12A, PARPBP, MFAP5, SV2A, ANKRD10, FAM186A, TTC14, PCBP2, TRAFD1, GPR19, PLCZ1, RAD51AP1, ING1, CIT, SELENBP1, NMT2, SYCP3, KLF5, SMARCD1, CCDC141, TFPI, SLC52A2, DNAJC14, SEL1L2, GLS2, AMHR2, CNPY3, TNP1, TMEM106C, CRIP3, GTF3C3, MYL2, NEDD1, OR6C4, BCAS4, MROH1, KRT8, RLN1, IGF1, RNF114, PDE3A, GCLC, ASNSD1, GFUS, ZIC2, SELPLG, GPR162, COPS7A, M6PR, CALCRL, CCDC39, CSMD3, EFHC1, GPR55, EFR3A, CCN4, VPS28, UBE2N, IFFO1, MTBP, STAT1, SLC15A1, GGACT, PTPRE, CER1, TAF2, SRF, OXGR1, ITM2C, ACSL3, NRBP2, TUBA4A, TAS2R50, RANBP6, DAP, BOLA1, ENSA, KRT78, B3GNT4, UPF2, CDNF, PRDM4, OR6C3, DEPTOR, GPT, AURKA, ACTRT3, SP140L, MZT1, SFSWAP, OR6C75, AP1S3, FAM90A1, CALML5, FIGNL1, KRR1, AAAS, IKZF4, OBSL1, CRYGA, FKBP7, CYP11B2, DEFB113, BCAS1, DNER, ASB13, MSI1, FLG, SPC25, CUL9, FGF6, HOXD12, SEMA5A, DYNC1I2, TATDN1, INPP1, AVIL, OAS2, ADAMTSL4, ZRANB1, C12orf56, ITGB7, TAOK3, PRH2, FMNL3, HTR2B, FAM91A1, CLEC9A, DPY19L2, CCND2, SEC61G, CST11, SLC2A3, LARP4, DEFB112, PTPN11, SLC6A15, PRR20C, DSTN, BZW1, PEX5L, CS, PA2G4, SPPL3, TNFRSF11B, MRPL42, CST9L, SENP1, TM9SF2, ZNF740, KCTD18, LRP6, DPPA3, OR9K2, HAS2, TMPO, TMEM169, TSNARE1, WNT10A, UBC, LSM14B, CAB39, SESTD1, NR2C1, METAP2, GAS6, WIPF1, PIANP, INSL4, SPATC1, DNPH1, RHEBL1, KRT85, ROPN1L, PPIL3, C12orf71, SETD1B, TDRD3, IKZF1, RAB20, PSCA, TIPE2, MYO1H, AQP5, NUP107, FAM222A, DRAM1, MMP17, PAX1, ADCY6, TNFRSF1A, PSMD9, LRATD2, LGR5, LRRIQ4, RPL41, RHOF, CERS6, MARS2, AMDHD1, CCNT1, MMAB, CLN5, ALDH2, MKI67, B3GNT7, IL26, NR4A1, STK16, KRT1, SVOP, NELL2, GDI2, FGFR1OP2, FBXL6, NUP37, ZMAT3, MTSS1, ATF1, KCNMB2, OBI1, TSPAN8, ZHX1, RAN, PNKD, DYRK4, GPR155, TBX5, C12orf60, PHC3, ENPP5, PDE6H, RORC, PYROXD1, JAG1, CDC123, TM7SF3, PTPRO, OTOGL, TRPV4, SLC6A18, RFC5, CTSZ, KIN, TTBK1, CDC16, DYTN, ABCC4, PARP11, DUSP19, PHF20L1, SLC22A7, VWF, ASCL4, SERPINI1, ORC2, PPP1R14C, CST8, VEZT, TAS2R30, C8orf33, IRAK4, PMS1, PRPF18, FRS2, DDX11, C8orf76, USP25, ULK1, GNB3, BCAT1, PRKCQ, ABTB3, LRIG3, RNFT2, SHMT2, CST2, HSF1, OR6C6, RND1, BCL2L14, BCS1L, PLBD1, ATN1, HOXD1, TMTC4, ERMP1, PCDH20, MGST1, FASTKD2, ZNF572, LIG4, ALS2, CFAP251, CSAD, GOLGA3, GSTA2, APMAP, PLXNC1, APH1A, SPAG16, POU6F1, LRRC24, PIKFYVE, CKAP4, PKHD1, RDH5, BNIPL, RSPH9, SPATS2L, EPPK1, STK17B, PMEL, BORA, CTDSP1, CBX5, CD274, SPRING1, GPC5, ANKRD52, MYF6, LETMD1, LRRC23, CLEC2A, ZNF605, ADAMTS20, PMCH, MYO1A, ZNF318, HOXC5, FBXW8, VAPB, COL22A1, CLEC6A, TG, METTL8, DCTN2, METTL25, PFKM, A2M, GZF1, SH2B3, GSTA5, LRP1, TMEFF2, ESYT1, MRPL44, SPATS2, DOK5, MRPS35, ABI2, LYLDT1, NOTCH2, HOXD11, GNS, HRNR, BBS5, ATG9A, FAM209B, SLC9A8, ERP29, COL4A1, PTPRD, APOF, SLC6A3, SART3, CRNKL1, DEFB110, ACSS1, COPZ1, COMMD6, AVPR1A, ERBB3, METTL21C, MEA1, CLEC4C, PITPNM2, MYO3B, ZNF696, ZNF641, RHAG, HOXD3, ZC3H3, FZD7, DLX2, CD163, ERC1, IAPP, SLC12A7, HOXC13, ST3GAL1, MAPK15, POU4F1, ZCCHC8, CAMK1D, PDCD10, PCED1B, ZNF705A, SUMO1, TUBA1A, KLRB1, BMP5, KCNH3, PCDH17, ATF7IP, LY6D, CUL4A, FTCDNL1, TMCC3, EPHA4, FLACC1, DNAH10, KRT75, ITIH2, CTNND2, COQ5, TMTC3, PDCD1LG2, TAFA2, ZNF217, PLEKHG6, CDCA3, CHCHD2, IL33, WSB2, STYK1, FLRT3, SACK1H, TMEM132B, HSP90AB1, ABCD2, HNRNPA3, MOCS3, LRCOL1, WDFY1, PHC1, CCL20, SLC24A3, ULBP3, FOXN4, UBE3B, SLC2A2, ULBP1, ICOS, DDX51, TMT1A, PLEKHG7, KLRF1, ASIC1, FN1, PGAP1, CYP20A1, OS9, DSCC1, NEUROD1, IRX1, GALNT6, PTH2R, TUBB1, PLEKHA5, CSTF1, CLEC2D, NFIB, NFYB, MRPL14, RBP5, CERS5, ZBBX, TSFM, PHB2, TNFSF13B, PIBF1, MRPL36, SPATS1, SP9, EBF3, TRIP13, SOAT2, HSPE1, ANKRD66, ITGAV, PHOSPHO2, SDSL, SLC2A13, SRSF9, SNAI1, ZNF687, DCN, ARL6IP4, GLIPR1L1, COX6A1, FBXL7, KLHL38, BRI3BP, SF3B1, SOX21, TAS2R13, GALNT9, USP6NL, GPIHBP1, UQCC6, VWC2L, ARMC9, LYSMD1, RPL22L1, NFATC2, KRAS, ZNF891, OR2AP1, SCRIB, MVK, MRPL13, FRZB, C12orf42, PLEKHF1, C2orf69, FASTKD1, KLRF2, SLC9D1, C2orf66, SLC25A3, SLC38A2, TONSL, PYGB, EDN3, ZNF251, UGGT2, CIMIP1, CENPQ, RHPN1, BLOC1S1, UBE2QL1, MED13L, TMED2, MRPS21, GNPTAB, SLC4A3, SYT1, PIK3C2G, TRAPPC9, NOC4L, TMT1B, TPCN1, ZFP41, GPR180, ANKS1B, FBXO32, TBX3, MCRS1, PRR4, IRX4, ISM1, LY6K, ZNF831, CST5, TAF4, OR6C68, PPIG, CRYBA2, AKR1E2, TCTN2, FOXI2, KLHL41, TMEM237, RAPGEF3, SLC25A27, TPP2, WNT6, CALCOCO1, KLRC3, CABP1, RAP2A, NANOGNB, GSDMD, HEBP1, ANAPC5, MOGAT1, CNPPD1, TMEM117, CLDN11, RAB35, LY6H, PTGES3, ACTR6, ADARB2, RPAP3, ECM1, BRAP, SOX5, SNTB1, DNAJC10, H4C16, EDNRB, GRK1, PTMS, TRERF1, ACSS3, PRPH, CLSTN3, ZSWIM2, EID3, RBM19, OSBPL8, BFSP1, PUS1, ITFG2, TBC1D4, H1-7, FAM135B, ZNF385A, TEX29, FAABTP, LURAP1L, CDK15, FBXL14, CLEC4E, MGP, GDF3, GPR183, KRT76, TWF1, PLA2G7, DNAI7, CPXM2, TOMM6, SARNP, HOXD4, ANKH, CA14, SPRY2, NAA25, PTHLH, VPS37B, TBC1D30, SLC33A2, MON2, TMEM116, SATB2, GPRC5D, ACBD7, CYP24A1, RPTN, DTX3, RIN2, LAG3, CLEC4D, TRAK2, CELF2, GOLPH3L, SLC29A1, RAP1B, DPYSL4, ESPL1, VSTM2A, SLC38A4, BIN2, HPD, IRAK3, SLURP1, PIK3CA, MCL1, IRAG2, TRIAP1, MLF2, GOT1L1, FERRY3, DRC10, GNMT, CTSS, UQCRFS1, RNF34, NOSTRIN, MRPL2, PARP10, APOLD1, KCNG1, PPTC7, PTCRA, RPL6, NPFF, MLANA, XPO5, RPL7L1, GARIN6, RIIAD1, FGD6, USP37, CELA1, CCDC60, WBP11, ITPR2, LRRK2, PRR13, VPS33A, CD2AP, DENR, DCP1B, SLC39A4, GTPBP2, OR10AD1, PDK1, GXYLT1, GAD1, NAA20, CLRN3, TREM1, ORAI1, MRPS18A, CLEC4A, ORMDL2, CCT6A, ZIC5, ATF2, POLR1C, AAMP, ZNF385B, TNFRSF21, CLEC7A, WNT5B, SLC35B2, GPR18, F10, PHKG1, XRCC5, SUMF2, ATP2A2, MAFA, LMBR1L, CASP10, ENPP2, CNOT2, CCNYL1, EPYC, TNIK, COL4A4, OPN5, OLR1, RBM38, MANSC1, LRTM2, NALF1, EEA1, DCD, PAX3, CHD4, IL2RA, MREG, TREML4, GCM1, CRISP2, PPP2R5D, SCARB1, METAP1D, CD69, NRP2, ADPRHL1, CAPRIN2, RPL37A, LRRC27, ANKZF1, WDR75, KLHL42, C6orf141, OAS1, C12orf57, TAS2R20, ANO2, SUMO4, TESC, POLH, UBAC2, SPO11, TAS2R31, PRKAG1, POM121L12, ANKAR, FBRSL1, RPE, DTD1, NPEPL1, TASP1, BRD10, KCNA5, MAGOHB, ATP9A, ALDH1L2, MPDZ, DUSP16, GLI4, NUDT5, BARD1, OPTN, DNAH5, TTLL4, RAB22A, CST1, RRP36, PECR, STAT2, NSUN2, NTN4, FLG2, MTRR, SLC39A5, CSRP2, KRT81, OAT, KSR2, PXMP2, STK36, ZNF7, WDR12, MSTN, TUBA4B, GPBAR1, AGPS, ARHGEF7, RLIG1, CERKL, TSPAN9, DGKA, NUP35, LY6E, GALNT8, RESF1, VDR, CEBPB, CYRIB, OASL, VAMP1, HSPD1, HECTD4, DDX54, PTPN1, POGZ, FEV, SNRPF, ASCL1, TESPA1, TCHP, ACTL6A, LRRIQ1, ZBTB39, TUBA1B, LLPH, DDN, RHBDD1, TASOR2, BMAL2, PHLDA1, SAMD12, AKR1C3, RAE1, FOXP4, MMP19, ZCRB1, PDE1A, MYRFL, IKZF2, FRMD4A, CCDC62, COL14A1, IHH, SMCO2, DDX55, ALX1, C2CD5, FANK1, TINAG, CST4, CHRAC1, ABHD13, MTRFR, OSGEPL1, MLIP, RBMS2, C2CD4D, RDH16, LPCAT3, FER1L6, SQLE, CPSF1, EEF1D, TFAP2C, OC90, GABARAPL1, KIF5A, SLITRK5, MED10, LPAR5, MED21, BCDIN3D, LACRT, CST7, NAB2, PHACTR3, CRYGD, IRS1, SEC62, SP100, MLLT11, CLDN10, ECHDC3, POGLUT2, SLC39A10, PPP1R1C, NCKAP1, RESP18, BMPR2, RASSF9, ABCA12, GULP1, GORASP2, CDK17, PUS7L, SOX1, SLC19A3, CD9, SPIC, WDR37, ACACB, NFE2, TMTC1, ETNK1, HMGA2, PSMA7, NDUFB9, STK38L, GGTLC1, NAB1, ITIH5, CD63, MORN3, STK11IP, AKAP3, H2BC21, DTX1, LTBR, ANKRD33, GLIPR1L2, NCKAP1L, PUF60, UROS, INHA, DES, ATXN7L3B, EIF4EBP1, ATP6V0A2, SCNN1A, VPS29, KRT74, SLC15A5, CCND3, LPCAT1, KRT6C, TFAP2B, SLC4A8, LRRC73, IFT70A, CACNA2D4, CAND1, CORO1C, KRT71, KHDRBS3, CFAP90, GPR84, CST3, CERS2, SMUG1, ANKRD16, CWC22, GRB10, HYCC2, SPATA16, CHPF, NT5DC3, PARD3B, ENDOU, PFDN5, SGPP2, SASH1, CYC1, CYP27B1, SRGAP1, SCRT1, RNF10, COMMD5, MRPL51, INPP5A, MBNL2, ANXA9, MMUT, AKR1C2, PLEC, BBS10, C1S, DPM1, ZNF142, CDC5L, KANSL2, TEX36, STRAP, DLK2, PHYH, ACKR5, MYL6B, ACVR1B, NET1, COLEC10, TJAP1, OR6C1, GLI1, PEX6, FARP1, WDR49, HOXC8, GPR160, WIF1, GLT8D2, CATSPERQ, NFKBIE, PCCA, PGK2, CRY1, ZNF34, GFRAL, ANO6, RPRD2, C19orf12, OGFOD2, ZNF622, NABP1, DENND3, AGO2, RUNX2, LHX5, DYRK2, THBD, DAOA, DDIT3, KRT84, ZC3H11D, UBR2, ANXA13, MGAT4C, TDRKH, PTPRQ, KCTD10, PLCD4, TMEM71, GUCA1B, NOP58, ZNF664, SCEL, HSP90B1, SERPINI2, SLC38A1, POP5, AKR1C1, ABCC10, CMKLR1, TPD52L3, TREM2, MFSD6, C12orf43, FGD4, TBC1D31, KRT72, FOXA2, SCRN3, ULBP2, SDR9C7, SLC35E3, TSPAN11, SSPN, BCL7A, PDZRN4, RCAN2, RAB21, ZNF10, GOLT1B, YAF2, SEC61A2, FBXO21, PET117, RAD52, TMEM151B, BLTP3B, SLC48A1, HNF1A, PEX5, RAB23, HOXD8, TIGD5, DLX1, TMEM212, SLC5A8, ARNT, TMBIM1, INHBE, TXNRD1, UST, DZIP1, SLCO1B3, PMEPA1, DEPDC4, TRPS1, OAS3, B3GALT1, PPP1R1A, JRK, KRT86, STAR, CXCR1, CCT2, TAF8, MAP3K12, ING4, RSRC2, EXT1, KIF16B, OVCH1, MYF5, KICS2, PDE1B, TFEB, PPHLN1, NHEJ1, NECAP1, ARHGEF25, GCNT7, TFDP1, TPI1, KLF12, CELF3, CPO, TMEM63B, PEX39, RPP38, ZNF713, LRP2, CYP27A1, BICD1, FBXO36, COBL, PEBP1, MYG1, TTN, GSTA4, ALKBH2, TMEM132C, CD93, TBC1D15, VSTM2B, PLGRKT, CDK4, G6PC2, PFKP, SETDB1, URI1, LSM1, GLS, BRF2, SUDS3, CTLA4, GML, C6orf132, STRADB, LEMD3, LRP11, TREML1, MTG2, AMN1, TMEM52B, C12orf76, NACA, CCT5, IL15RA, TERT, S100A11, TMPRSS12, HOXD9, CYP11B1, CYBRD1, FZD5, C3AR1, AEBP2, STAB2, NR1H4, HAT1, ARHGAP9, PLEKHA3, PID1, TIMELESS, DCLRE1C, NAALADL2, PWP1, ANKRD33B, CDKN1B, TAS2R7, ATP11A, MAP1LC3B2, REP15, PTPRR, HORMAD1, CASP8, CD27, CIRSR, NOPCHAP1, CDK5R2, ZFAT, RILPL2, RAET1E, HCFC2, HSPA14, TCHHL1, NAPB, CRISP3, RFX5, C2orf80, SYNDIG1, PPP1R16A, PAN2, TNS1, MBD6, GPR20, CCDC3, POLR3F, ATF7, PLCL1, RAB3IP, BIVM, SPHKAP, TAS2R9, SNX5, GMPPA, DAW1, ZPBP, PPFIA2, CLYBL, KCNC2, NDUFS1, MAF1, SLC41A2, CAPZA3, POLE, PRICKLE1, PRB2, PRKRA, OR6C2, KRT3, ADCY8, PARD6B, CDH4, TGDS, MANSC4, TYRP1, BMP7, UBE2E3, KCNJ8, ACRBP, NMUR1, GATC, SEMA6C, DCUN1D2, MRPL9, LDHB, EIF4B, TARBP2, CYP39A1, OTUD7B, IL22, SPTLC3, PAQR8, OAZ3, DNAH7, TRIB1, TMEM14A, BEND7, APOBEC1, FAM209A, XRN2, TUBGCP3, BYSL, PRR20D, DOCK9, CSTL1, PPP1CC, ART4, GLT1D1, LMO7, ABCB11, PLD1, NOS1, NXT1, KRT83, CLIC5, ZDHHC21, ITGA5, SLC17A8, DAZAP2, MRPS10, MOB4, ARL1, NOP2, LMO3, ADAM23, SS18L1, FAM186B, KRT80, PRPH2, SLCO1A2, KCTD12, DOCK1, HAL, UCHL3, USP13, OR8S1, TAS2R14, ABCC9, C2orf72, KDM4C, SLCO1B1, SLC61A1, TDG, USP5, RALGAPA2, MTX2, KLHL23, ADNP, FAM171A1, HVCN1, CLK1, IKBIP, FOXH1, ZC3H15, NYAP2, REDIC1, TCTN1, LINGO4, CCDC38, DBX2, HSD17B6, H2AC20, IRS2, MAL2, KERA, SERPINE2, H3-5, KLHL31, KCNK9, OVOL2, FGF23, IGFBP5, TLK1, B4GALNT1, LIN7A, SCAF11, RRBP1, RASAL1, MCF2L, PRH1, PPP2R2D, DRC5, AQP6, METTL1, UPF3A, R3HDM2, KRT7, PZP, NDRG1, TREML2, UTP23, GRIN2B, CLIP1, HOXC6, AMIGO2, CPS1, CUX2, CMBL, DNAJC3, MDFI, FAM217B, VEGFA, RAD21, NLGN1, DNAAF11, ZNF623, CCER1, SYCP2, IDH1, HCAR1, ZNF707, CCDC166, ASAP1, INHBC, TEAD4, SSB, GYS2, LIMA1, INSL6, BHLHE41, MUC19, HHLA1, CPM, NINL, ZNF250, SAMD7, ITGA8, CTSK, SP140
